Source: Rummagene, which extracts columns of genes from supplementary tables. Genes are given as human symbols even where the study used another organism, and not in the table's order.

Genes (8): GATA3, PRDM1, ETS1, ZEB2, SMAD4, ID2, NFIL3, HNF1A
Column: ijms-26-01107.nxml-Table_2-Differentiation

Genes (13): KLRC1, NCAM1, IL7R, KLRB1, B3GAT1, KLRK1, CD34, IL2RB, NCR1, CD7, PROM1, CD244, KIT
Column: ijms-26-01107.nxml-Table_3-Stage_Surface_ReceptorSignatures

Paper: PMC11816922
